Paper: PMC11065703 (part 1 of 4)
Gene lists read by software from the paper's tables and supplementary files (Rummagene). Names were converted to human gene symbols, whatever the organism studied; row order is not kept.

Column: 401_2024_Article_2727.nxml-Table_2-Antibody
Genes (5): OLIG2, GFAP, SLC2A1, GLB1, MAP2

Column: 401_2024_Article_2727.nxml-Table_2-Gene_name
Genes (7): GFAP, OLIG2, AIF1, GLB1, SLC2A1, CDKN2A, MAP2

Column: 401_2024_Article_2727.nxml-Table_3-Gene_name
Genes (10): H2AX, MKI67, SLC2A1, CDKN2A, GLB1, OLIG2, AIF1, GFAP, CDKN1A, MAP2

Column: 401_2024_2727_MOESM15_ESM.xlsx-S2-Sample_metadata_Cohort-2
Genes (159): FSTL4, LHFPL3, IGFBP7, CSF1R, ARHGAP15, RBM47, KCNC2, DOCK2, IQCJ-SCHIP1, ETNPPL, PTPRC, LDB2, MEGF11, ANLN, CABP1, MOG, CNTNAP2, TPD52L1, ENPP2, PLEKHH1, ATP10A, PLXDC2, CALD1, GALNTL6, RHBDF2, CNTN5, ATP8B4, COBLL1, KCNIP4, VIM, PCDH15, PLPP4, NELL2, AOAH, ADAM28, SLC44A1, GLIS3, TTLL7, SLCO1A2, ACSBG1, CERCAM, SOX6, IFITM3, TF, TNR, FN1, RAB3C, LEF1, CLDN5, FERMT1, TBXAS1, SMOC1, RBPMS, RYR2, UGT8, BRINP3, SLC1A2, GPM6A, TGM2, TMEM144, ROBO2, DLGAP2, ERBB4, RUNX1, INPP5D, RFX4, UACA, ADGRV1, HHIP, GRIK2, SRGAP2, EPAS1, MECOM, ITIH5, SH3GL2, MMP16, LUZP2, GJA1, ZNF385D, ARHGAP29, CA10, C10orf90, STON2, KHDRBS2, CNTN2, CLMN, ABTB3, GPC5, COL9A1, APBB1IP, GAD2, FLT1, LRMDA, COL11A1, DOCK8, SLC4A4, PITPNC1, ANK1, CNKSR2, MLIP, NRXN3, SYNE2, PRUNE2, RNF220, IKZF1, GAD1, SLC35F4, MYT1, RGS20, ITGA1, RALYL, ARHGAP24, CRACDL, STXBP5L, CTNNA3, GABRB2, AQP4, SLC24A2, FYB1, SYNPR, CFH, BMPR1B, SLCO2B1, DTNA, RYR3, SLC14A1, GRIA1, VCAN, MOBP, TACC1, KCNQ5, SV2B, MBP, ENTREP1, ABCB1, CAMK2A, PTPRZ1, LY86, KCNJ3, GABRG3, UTRN, SEMA5A, GRIP1, DSCAM, GFAP, EBF1, ATP8A2, ADCY2, SYK, STK32A, SATB2, SVIL, ST18, LRRC4C, TENM3, XYLT1, PLP1, ZNRF3, PIP4K2A

Column: 401_2024_2727_MOESM15_ESM.xlsx-S10-Unnamed_6
Genes (1220): PIK3C2A, SLC7A2, CCND3, ADD3, NFIB, PPP2CB, SEPTIN9, TMEM232, SPECC1, APP, B3GAT2, PRKX, NCAN, HMGB1, FAM227A, KREMEN1, SND1, LHX2, PLCB4, CEP350, INPP5F, MFHAS1, HK1, NTM, CCDC88A, KCTD3, WDR11, PRKG1, BMP2K, TIMP3, GPR37L1, SMARCA4, MEF2C, TSHZ2, P4HA1, DGKZ, PLCB1, CELF2, CLTC, HIF1A, RGL1, BCAN, DYNC2I1, DNER, STARD13, MACROD2, TAX1BP1, EGF, NTNG1, LIMCH1, HVCN1, CHD9, CSRNP3, GPM6A, CPE, ATP2B2, MYO5A, ATP9A, KLF12, GRM3, SOX5, ADGRV1, ZFP36L2, CST3, CAST, H3-3B, CD44, ACSS1, RELL1, RUBCN, CNN3, DLGAP4, FOXJ3, EPB41L1, INTS10, SFXN5, ZBTB7C, RASL12, RAB11A, CHKA, PKD1, NFASC, DAB1, AAK1, PREX2, ARHGAP42, FN1, MED13L, RABGAP1L, ARHGAP26, DOCK9, TNRC6A, NAP1L1, FKBP5, ANKRD11, TTBK2, COLEC12, FGFR3, BRINP1, TFRC, ZNF91, CNTNAP2, CLDN10, SLC24A3, PLCE1, ELOVL5, BTBD8, PPFIA1, SRRM2, SSH2, AQP4, UBASH3B, TOX, HS3ST5, RBPMS, PCDH9, PNN, SLC4A4, LAMA4, NRXN3, ACTN1, NRG3, AEBP1, CDC27, MAP4K4, SLC44A1, CLIP2, PID1, CFAP54, ZFPM2, PDE7B, BAIAP2, ACADVL, SAT1, ROBO2, DOCK5, SIRPA, MAGI2, PSMA1, PHYHIPL, PLXNA2, FRMD4A, DLG2, GLS, NHS, TAOK1, AP2A2, FUT9, PCGF5, WLS, SEMA3A, PCED1B, KCNQ3, MAT2A, SLC35D4, S100B, LIMK2, TERF2IP, GSN, NPTN, FREM2, MROH1, TENM4, DNAJB1, COL19A1, PKNOX2, PLEKHA7, DDX3X, HGF, TTC3, LIFR, HECTD4, INO80D, CAMK1D, SLC1A2, MORF4L1, RFTN1, ERBB4, ADARB2, SERPINE2, CYB5B, ANKFN1, SLC39A12, AKAP11, MARCHF3, ZBTB16, STXBP1, MYO5C, ZNF652, GLCCI1, SLC6A11, SSBP2, CADPS2, ZC3H13, GDAP1, CPEB3, CALM1, DPY19L3, CFAP70, KCTD1, PTPRD, HDLBP, MAN1A1, RYR3, GRID1, PLCD3, ROBO1, FBN1, NTRK3, GABRA2, BCKDHB, SPAG1, VSIR, CADM1, STOM, CSGALNACT1, ZFAND5, ALDH7A1, CHN1, ABCA1, ARHGEF6, MRAS, NRXN1, MAML3, ATP13A4, LGI4, PRODH, DLGAP1, DNM3, MRTFA, CRYAB, CD99, EVA1C, TOB2, SLC14A1, TPD52L1, GALNT18, OAF, CARMIL1, SNTB1, LARP1, PFKP, FBXO2, CIRBP, GLI3, ANO6, ALPK1, DPY19L1, SF3B1, CD109, SNRNP70, ID2, MAN1C1, SEMA6D, FERMT2, NPAS3, UBE2H, CANX, CCNL2, KIF1A, FUS, CTDSPL, KIF3A, PTPRS, WARS1, ZFP36L1, MDM4, KCND2, KLC1, LRP4, RBMS3, TANC1, GRIA2, TSC22D1, PPP3CB, ABR, GAB2, DTNA, PRKCE, GRAMD1B, PRKAR2A, RAPGEF3, GALNT2, USP15, CACNB2, DDX24, MFAP3L, OSBP2, ZNF708, GMPR, ADAM12, SPON1, UTRN, MYO9A, RNF19A, GAN, CYP46A1, SHISA5, PDE4D, TMEM132B, RNF157, TRPS1, SUGP2, SGK1, TPST1, ITGB4, DCAKD, EGLN3, HIVEP3, TLN2, FTH1, DENND4A, CKB, SORBS1, AEBP2, RGS7, ITM2B, TOGARAM2, NDRG2, EHBP1, ABCD2, SUN2, RSRP1, EPHB1, NDRG1, CACNA1C, PKM, GPM6B, LENG8, CSGALNACT2, INPP4A, EEF2K, NBEA, NFE2L2, OSBPL8, CHST11, AKAP12, UNC79, PHACTR2, PFKFB2, HMGCLL1, ZDHHC14, SEC62, DCLK1, HEPN1, HS2ST1, UGCG, WIF1, PALLD, DDIT4, SPTBN4, RHOB, MAP7, CTBP2, ME1, ASTN2, CNTNAP3B, TUBB2B, AQP1, ADGRB3, CEP126, SCML1, DBI, FAM222B, AP3D1, GPC4, WWC1, FGD4, DPP10, BAG3, CLK1, UBE4B, RFX4, KAT2A, TNRC6C, SLC25A48, ALDH1A1, EDEM3, TRIM2, LAMA1, SLC39A14, PLSCR1, PTPN13, WDR49, ITGB1, GATM, PLEKHA5, OGFRL1, MAP2, PLXNB1, RABEP1, ITPR2, NCKAP5, SMAD9, ARMC3, LRP1B, BRINP2, ZFYVE28, DIXDC1, MAST4, WNK1, MAGI1, C8orf34, CFAP47, VIM, IQSEC1, BACH2, DGKG, MAP3K14, CABLES1, GPSM2, BRD4, PLXDC2, PTPRJ, NLK, SCG3, PROS1, CTNND2, PDE8A, VAPA, AHNAK, PRPSAP1, ABLIM1, CACNA2D1, ST6GALNAC3, NUDT3, LRIG1, RFTN2, MERTK, LUC7L3, ASPNAT, CA8, CNKSR2, NEGR1, CDHR3, CLIC4, KCNIP4, GYG2, ENO1, VAV3, DYNLL1, TRPM3, GPD2, PTPRG, KIF6, SLC1A3, FOXK2, CCDC14, COL4A5, SGSM2, KNOP1, PDE4B, CALD1, MOB1B, PSAP, ID3, RERG, HNRNPU, RGS9, CCDC30, DAAM1, TEX2, NOL4, TRIM47, MYO1E, B4GALT5, TIAM1, SYT11, ASAP3, GAK, CCNI, FRY, APBA2, TIPARP, IWS1, CNTN1, ARHGEF9, F3, MOB3B, TANC2, EPHA6, CP, HES1, ABCD4, CAMK2D, IMMP2L, DENND2B, ZRANB3, FAM107A, PRRC2C, PLPP4, EIF5, TSPOAP1, IGFBP7, UBAC2, GNA12, CRISPLD1, PAPLN, GRIK4, RIF1, C11orf58, DPP6, CAMK2B, GNAO1, MTHFD1L, STPG2, PJA2, EFEMP1, PTPRZ1, FNDC3B, USP54, TMBIM1, FEM1C, RANBP3L, MPHOSPH9, BSG, HNRNPDL, FGFR2, SLCO1C1, GALNT16, DAAM2, MTDH, MASP1, SPTAN1, POC1B, KLHL32, PDK3, VEGFA, CPNE8, YTHDF1, TOB1, ZFHX4, SERGEF, GABRG1, PTGES3, AKAP8L, EEPD1, PLEKHA6, ST6GAL1, OPHN1, TMEM164, KANK1, EIF1, PLOD2, ATP2A2, RTN3, SLC20A2, ABI3BP, ITGB8, TOM1L2, NEBL, SCARB2, SPOCK1, SPG7, LRP1, ARHGEF7, ARGLU1, CDH20, GPC6, RTN1, SHISA6, CDK19, MGAT5, AOPEP, SPRED2, AKAP13, ARHGAP6, CDK17, FAM171B, SRGAP3, DNAJB14, PC, COL5A3, ATP8A1, GNAS, TMEM108, GFAP, NHSL1, SASH1, ZBTB20, SNED1, RBFOX1, RORB, NSMF, MED15, GFPT2, IRAG1, ADAR, PDXDC1, PLD3, TCF20, OXR1, KCNN2, ASRGL1, SYTL4, ELOVL2, PPP1R13B, ZNF608, CDH10, NRCAM, ZEB2, ETV6, PAM, LARGE1, KCNE4, DPYD, RAB31, NALCN, NKAIN3, STK17B, CAP2, GNA14, LONP2, EXOC7, PNISR, PKIA, PPP1R12B, UBC, PITPNC1, MAN2A1, PTPRK, DMD, ANKH, BMPR1A, HIP1, MTHFD2L, HP1BP3, SDCCAG8, AGBL4, RETREG1, SLC24A4, GCC2, GJB6, GLUD1, PLP1, RGS20, FADS2, CEP85L, GRIA1, FRMD5, ZER1, STUM, PDZD2, SMOC1, RDX, C3, OLFM2, ATG2B, STXBP6, SEL1L3, SERPINI2, CDIP1, KITLG, PLEC, MT1M, RANBP2, SYNE1, SMC5, SEPTIN8, PATJ, ULK4, SESTD1, ITM2C, ACSBG1, SPOCK2, FRYL, ABHD18, N4BP2L1, ASAP2, HTRA1, PPP3CC, SPIDR, RTN4, EPS15L1, GRAMD1C, MGAT4C, AP1S2, ATP11A, HPSE2, ATP1B3, GAPDH, LTBP1, PBXIP1, DIP2C, RGS6, CHST9, SLC22A15, FRMPD4, SDC4, TGFB2, ACTB, APCDD1, OSBPL3, PLIN5, EMID1, ANKS1B, CHPT1, MTURN, OSMR, NUPR1, SLC13A3, ANGPT1, INPP4B, ZNF98, RGL3, PPP2R2B, C1orf198, FRMD6, LRRTM4, VMP1, MACF1, ENTREP1, DCHS2, DNAJC6, ENDOD1, KIAA0825, VCAN, HSP90AA1, POU6F2, PTN, SLC30A10, RALGAPA2, RGS12, C1R, TNC, EXPH5, AHCYL1, TSPAN5, TMEM132C, DLG1, BMPR1B, SYT1, YARS1, FOS, BDP1, ANTXR1, ESRRG, GUCY1A1, FGF2, MATN2, KIAA0930, ACTG1, CAB39L, LSAMP, CHSY1, HAP1, NFAT5, GPR135, TMEM165, ZCCHC24, IFITM3, PPP3CA, SYNM, CDH2, ATP2C1, TARBP1, CLSTN1, TSPAN7, HOPX, ADAM23, SLC15A2, NAV2, TPM1, BNC2, ATP1B2, PCLO, EGFR, ZNF706, HMBOX1, FLRT2, SNAP91, ANKRD12, PI4KA, NAMPT, PDE3B, SLC9A9, HERC1, TPT1, PLEKHA2, ADGRL3, C2CD5, MICU1, SLCO3A1, ENAH, CLTCL1, AGTPBP1, MAPK1, MPHOSPH8, EYA2, BRINP3, ANKRD6, KCNJ3, PHF21B, DNAJC1, COL21A1, ZFP36, GRIP1, MAPK4, PIP4K2A, BCL6, TRAK1, PDZRN3, ETNPPL, HRH1, CACHD1, LRRC4C, ECE1, LRRC3B, ROR1, MICALL2, FAM184A, USH1C, ITPKB, LPP, KDM4C, MSRA, REV3L, PPP6R2, HEPACAM, AHCYL2, PRNP, SLC38A1, JAM2, SFMBT2, ARHGAP31, PDK4, EPHA4, GRK3, AGAP1, CAMK2G, DPYSL3, CSDE1, CDS1, STK32A, ITSN1, HSP90AB1, TSPAN3, SPARC, ADAMTSL3, RHPN1, PRMT2, KALRN, PHLPP1, DEPP1, NAALADL2, NRP1, ACO2, STXBP5L, FGF1, FSTL5, CHI3L1, KCNN3, DNAH7, NEO1, SEMA3B, RGMA, ELL2, WNK2, PFKFB3, FAM20C, TTC14, NDUFA10, DYNC2H1, SH3RF1, MAPT, EZH1, SPPL2A, SNTA1, ERBIN, DST, OGT, GNG7, SERINC5, FAP, TNS3, GPC5, ATP1A2, AKAP6, CBFB, PHF20, ANKDD1A, ST8SIA1, RIMS1, FAM135A, PRRX1, GRAMD2B, PRKACB, TCF7L2, KCNIP1, SSBP3, APC, DYNC1LI2, OSBPL11, PCNX2, WDFY2, NKAIN2, SH3PXD2A, RBM6, BAALC, SRBD1, MAPRE2, ARFGEF3, ALK, KCND3, ARHGAP29, PACRG, ANKRD28, DMXL2, GLUL, RCN2, RALGDS, HADHB, FLNA, AASS, FTO, GSE1, PPFIA2, C1orf21, GRIN2C, PNPLA8, COL27A1, DDX5, VCL, DTNB, ADCY8, SLC44A3, SECISBP2L, CDC14A, DDHD1, TTLL5, EVL, OTUD7A, HDAC7, CCDC92, PACS2, TRIM37, USP25, RASAL2, FBXL2, ADRA1A, ATP13A3, FBXL7, SMAD1, NMT1, HYCC2, PTAR1, SMURF2, LGR4, STAT1, ALDH1L1, PEBP1, ANGPTL4, GGA2, KCNJ10, SEMA3D, PRDM16, HIBCH, ACSS3, DYNC1H1, SPRED1, SNAP25, ARHGAP24, CYFIP2, LIMS1, MT2A, CPSF6, GOLGA8B, GALNT10, ABHD2, TESK2, STXBP5, PPARGC1A, BICD1, C2CD2, DOCK4, RORA, ATP6V1A, MIDN, CRTC1, HLA-E, PMP22, PFKL, SELENOW, GABRB1, ZNF273, TNIK, STAT3, SEMA6A, RAD9A, IQCK, HNRNPA2B1, ADAMTS17, C1S, BOC, WWTR1, SOS1, ARHGEF3, STOX1, SLC25A36, TMTC1, PPP2R2C, GNG12, MYO10, PRKAG2, EYA1, SLC16A9, LAMA2, ASPH, RAB11FIP3, R3HDM1, MAPK8IP3, MYH10, ANOS1, SORCS2, SEC14L1, ARMH1, EPHX1, GEM, CTXND1, ZNF704, CMYA5, YWHAZ, NLGN4X, MGST1, CDH4, LMNTD1, MEGF10, MFGE8, CERS6, PREPL, NDFIP1, TNS1, SHROOM3, PRKCA, ANKRD36C, NEK11, PLCH1, BAZ2B, FANCL, HACD2, JUN, PTPN9, MTCH1, GJA1, RAD51B, ADGRA3, TMT1A, ITGAV, TTYH1, DIP2A, MMD2, PDE3A, JAZF1, GALNT15, NKTR, ATP6V0A1, EFNA5, TRIM9, CADPS, ADGRG1, AHI1, PYGB, DIPK1A, DLC1, ABCC4, TCF7L1, ADCY9, HIF3A, NPL, LONRF2, PAFAH1B1, RPL37A, TMEM144, PLEKHG1, TTN, ABCA3, DCLK2, HSPA1A, C1RL, CLIP1, SYT9, APOL6, ABCC1, JUNB, RNF220, PEAK1, TXNIP, ATP2B1, NAV1, L3MBTL4, MYOM1, DNM2, ZSWIM6, LYST, LRRFIP1, SNCAIP, CUL4A, CSMD1, RPGR, SARAF, LINGO1, CADM2, MAN1A2, RYR1, MRTFB, SNX9, USP22, SLC25A37, CD38, CACNA2D3, PHACTR3, SRSF11, ALCAM, KCTD8, RHOJ, PTCH1, CTNNA2, MALRD1, ABCC9, IRS2, CDH23, CRIM1, APLNR, KAZN, SGCD, SRSF5, PGCKA1, TMEM184B, ITPKC, HS6ST3, UNC5C, PTCHD1, PPP1R3C, FEZ1, EPN2, EMP1, COL4A2, WASF3, MYRIP, MAP1B, ENOX1, PRDM2, LUC7L, DHRS3, ZSWIM8, HSPB1, MAOB, PHYHD1, ADAMTS9, TENM2, GLIS3, PSD2, DAPK1, MYCBP2, TAB2, HSPA12A, MAP3K20, LDLRAD4, DGKD, TRIO, FBXW7, LGALS3, SLC27A1, HNRNPK, TAFA5, GPAM, SH3PXD2B, SLC25A17, PSD3, SYNPO2, SCARA3, FYN, ZNF609, STK3, YBX3, PDGFRB, OSGIN2, SAMD4A, ELN, CNTNAP3, CASK, RNMT, MBNL1, WWOX, RNF182, MARK4, MICAL3, SLC6A1, YWHAE, PHACTR1, SACS, TMEM178B, EIF4G3, SORT1, PRTG, P2RY14, DRC11, GNB1, ENTPD1, SLC35F1, FTL, LMO3, DOCK3, PARP8, FRMPD2, SPAG16, ADCY2, CRELD1, ARHGAP39, IGFBP5, TMTC2, SDC2, DGKB, MCC, SLC1A4, MYLK, ARHGEF4, HSPB8, TRIM66, PMP2

Column: 401_2024_2727_MOESM15_ESM.xlsx-S10-Unnamed_15
Genes (1371): CALCOCO2, EEFSEC, RANBP3, SRRM1, LCLAT1, TBL1XR1, ATP6V0A1, SNRK, CHORDC1, RPS8, ETV5, LYN, XRCC4, B2M, RYBP, DENND5A, RAI1, H3-3B, RUNX2, RPL11, UBE2H, STK10, MAN2A1, MDM4, APMAP, POU2F2, HSPB1, CBX5, CGGBP1, RPRD1B, INO80D, ARGLU1, FNDC3A, DUSP1, SPIRE1, FBXL20, UVRAG, KNL1, FAF1, MBNL1, WWP2, HLTF, RIPK2, SPEN, VPS8, ACTB, PARVB, NR2C2, TGFBR2, RCC2, ZNF638, GAS7, MAP3K20, DOCK5, PCNT, MAGT1, SAMD12, SYTL3, SGPP1, MPZL1, COA1, ARHGAP20, ARHGAP17, PLCG2, GOLGA4, NBPF1, IRAG2, SGO2, NFKB1, SNX5, STAT3, SKA2, DCAF5, SH3RF1, KMT2E, ANKRD12, FANCC, HNMT, PRP4K, ZNF654, LENG8, MYOF, STAG1, VPS50, ABHD2, UBE4A, SPATS2, ITSN1, CREBBP, DENND1A, NUDC, CSGALNACT1, ZDHHC14, UBR2, MORC3, TOP1, NAV2, SERGEF, LRMDA, CCT5, HSP90AA1, NOP58, PHTF2, HSP90B1, PCM1, ZFP36L2, ETNK1, SAMD4A, FMNL2, UBE2E2, TBC1D4, WDFY4, PTPN12, CHEK2, HSD17B4, GPNMB, ESR1, DHX15, DMXL2, BRI3BP, IMMP2L, IGSF21, KHDRBS1, RAB8B, SNX10, TMEM156, NRF1, RDX, MSH6, ANKLE2, DNM2, CENPF, ITSN2, DNAJA1, NDC1, MLEC, NUP214, HSPA9, METTL15, BCAR3, CYB5R4, DOCK4, ATL3, IPO7, IRAK3, MTSS1, PHIP, SEPTIN6, IFRD1, RAB1A, RFC1, CTDSPL, ANKRD11, CD74, HSPH1, PPIG, PRIMPOL, C6orf62, CLSPN, GPBP1, RPS11, EEF1A1, KNTC1, RBM25, GAK, DDIT4, LIG1, MAP3K1, ZNF106, EAF2, FANCA, HERC4, IL6ST, HAMP, PPM1K, CSMD1, BRCA1, PHC2, FAM149A, KSR1, TTF2, NRP1, MARCKS, TANC2, TRAPPC10, POLB, ST6GALNAC3, LAT2, CDKAL1, BLNK, FOXP2, CCNL1, FER, AKAP7, PKM, RIF1, MS4A4A, DPH6, LATS1, SH3TC1, PDE3B, TMOD2, EGLN1, DNA2, H2AZ2, SRBD1, ABI1, EIF4A2, LCORL, NSD2, SERPINH1, CDYL, RASSF3, BTG1, TFDP1, CCDC14, USP6NL, CXCL12, PIP4K2A, CUX1, FBXL17, PAPOLA, ZMYND8, GATM, TANC1, NFIA, PARD3B, FAM168A, BBX, SMC6, MAML2, GALNT1, TENT5A, ZBTB1, TCF20, METTL21A, SLC26A3, RFX2, TYMP, RPS29, HLA-DRA, PTPRE, ITPR2, POLE2, SRPK2, LCP1, SGK1, SCMH1, LRRK1, ARHGAP18, SDK1, CFDP1, SET, RAB39A, NNT, HS3ST4, SEC63, FXR1, BDP1, SLC1A3, NDFIP1, TADA2A, RERE, LRP8, GK, SIPA1L2, NFAT5, SNX9, STK38L, PIP5K1B, PPID, CEP350, SUPT16H, TMSB10, SNAP23, CDC14A, CLSTN1, LTA4H, SOAT1, NUFIP2, DIAPH1, BCL6, GPD2, XAF1, PRRC2C, ATG5, NUP153, RPS16, KCNMA1, H3-3A, PLEKHA5, RASSF8, ASPM, CTDSPL2, PLA2G7, SCARB2, PLEKHO1, GNA13, TRRAP, PGM5, NUAK1, HELLS, ITPR1, SAMTOR, AHI1, IFI44L, YWHAE, CREG1, TFEC, PRKDC, CEP295, GKAP1, COPA, KIF16B, DDX21, DNAJB6, MAGI1, PALD1, PLB1, NMT1, SLC15A2, HSPA4L, ITGB3BP, KDM5A, ANKS1A, LY96, CENPU, AHCTF1, IPCEF1, ASAH1, BAG3, ZNF438, SRGAP2B, SPTLC2, DNAJC7, POLA1, ATP6V1B2, TMEM117, LMBR1, XKR6, OLA1, MTF2, RNF149, YPEL2, HAVCR2, NAV3, NUP205, SPATS2L, RNMT, CPED1, ZNF75D, LRRK2, ZNF710, APOE, RANGAP1, STAU2, AUTS2, FBXO11, SEC22A, NKTR, EDA, PSMD1, FAM193B, DGKD, SETBP1, PPARG, TOGARAM1, MTOR, DIP2A, PRPF38B, FTO, TRAF6, NUP210, CPQ, STMN1, CCDC7, PPA2, GAB1, CREBRF, POLK, H2AC6, ARHGDIB, SAT1, SLC36A4, NAA16, TACC3, CDK5RAP2, CNOT6L, HP1BP3, NUDT3, TRIM14, TAF1D, MAP3K5, HK1, CCT4, INIP, NLRP1, SRGN, PFKFB3, FAM110B, PCBD2, CERS6, RAD21, STAB1, KIF2A, HBP1, DPYSL2, MICU1, HIVEP2, PIAS2, RPS2, TENT4B, ZNF706, RPS20, TTC14, MRTFB, ZNF331, GPR183, LYVE1, RAB20, AFG2A, DIP2B, MAPK9, TMEM51, KHDRBS3, CYP27A1, ATP10D, CENPC, MITF, APBB1IP, RASSF1, NOD1, MEF2A, HLA-DRB1, TIAM1, LST1, EPSTI1, ELL, HNRNPA2B1, TMSB4X, ATP8B4, PNN, PTPN1, CNTLN, RASGEF1C, CEP128, GRK2, LIPA, TMEM176B, SFI1, TTC28, SGMS1, PRKCA, SIPA1L3, GNAS, RRBP1, TOPBP1, APOLD1, PLSCR1, RTN3, RBFOX2, DCAF1, LARGE1, CTSH, SPECC1, F13A1, SUZ12, TAF15, HNRNPA3, WDR20, EXOC4, KANSL1L, SPP1, TLN2, BRCA2, MAP2K5, HERPUD1, MBD2, C17orf67, FANCL, HLA-C, PLCL2, FNIP2, TBC1D31, CX3CR1, IER5, ARHGAP5, BTG2, ZNF618, COG6, PPHLN1, BNC2, DYRK1A, TBC1D14, SMC4, TENT4A, KIF20B, SCAPER, RBM14-RBM4, ST3GAL6, IGF1R, KTN1, ZFP36, CCDC50, AGFG1, AEBP2, CPM, SLC4A7, EIPR1, MED13L, RASGEF1B, RSRC1, CTTNBP2, SLC2A9, FCER1G, ZGRF1, ZFX, E2F3, TTC3, CDC27, ASXL1, ELF2, SHMT1, APLP2, ZDHHC2, PARP8, P2RY12, KDM2B, ANKAR, ELMO1, NRIP1, FBXL14, RPS6KA5, UGCG, AHSA1, SPTLC3, NFATC2, PDGFB, SRGAP2, CENPP, NCKAP5, LPAR6, ABCC5, SRSF11, FCHSD2, EPS15, SARAF, NPL, CDKN1A, BRIP1, FANCI, PARP1, SLC2A3, IVNS1ABP, CUL2, KATNAL2, HMOX1, ATP5F1E, SMAD6, TACC1, NDUFAF6, NHSL1, ST13, CYFIP1, LASP1, RPL37A, GOLGB1, PRKCH, NAMPT, RACGAP1, PKP4, PPP2CB, CGAS, ADGRE2, NAALADL2, ZNF431, MAPKAP1, GALNT7, POLQ, DLGAP2, CHFR, TTC7A, ZNF718, TCF25, ATP6V1C1, SERPINB9, VMP1, NUP107, LEPR, BANP, IER3, LARP4B, BUB1B, PPP1CB, HACD4, PAXBP1, PRIM2, PARPBP, ITGAX, DYNC1H1, VRK1, MCF2L2, FBXO28, MAT2A, RFC3, ZNF804A, ZNF678, STT3B, ATP13A3, PIK3AP1, PCMTD1, TBC1D8, TOP6BL, PHACTR2, PBRM1, LRRC8B, TMCC1, MAF, FIRRM, UBA52, BARD1, TUT7, NVL, RASA1, KCNK13, SMARCA2, PRKCE, NFATC2IP, RPLP1, COTL1, PRNP, MFSD1, UHRF1, INTS6, UBE2B, SIPA1L1, RPL19, REEP3, CCDC88A, MGME1, OXCT1, GRK3, NSMCE2, HNRNPH1, RHOA, TRPS1, PIK3CA, CASP1, PDK4, ENGASE, DENND4C, NEDD4L, CALM1, RNPC3, MAST2, SH3GL1, ZBTB16, FNDC3B, CSE1L, PIK3R5, MS4A4E, PPME1, VAPA, ST3GAL1, MALT1, ZNF83, RAB11A, CLEC7A, LDHA, TBC1D22A, RIC1, SYK, TANK, EXT1, SYT6, LILRB1, NCAPD2, RHOQ, CHPT1, NIBAN1, UBE2G1, COMMD1, MPHOSPH9, MAFB, PAK1, MSH2, SPRED1, RAPGEF1, PTPRM, TRIM24, DIAPH3, BLTP1, NEO1, MSH3, RGL1, PLEKHA2, MORF4L2, LIN54, BCAT1, DNAJB1, CENPI, SPOPL, ARHGAP25, XYLT1, CTCF, CYSLTR1, SAE1, TRIO, GYPC, ADAM28, TNFAIP8, PCNX2, CLIC2, ARL6IP5, LITAF, NAP1L4, RPS9, ERC2, CEP192, STAMBPL1, TBC1D5, CPAP, GSAP, FTL, SAMD9L, IRF2BP2, CST3, CSF2RA, CFLAR, ERO1A, DDX17, DRAM2, TSHZ1, MYO5A, CHSY1, C12orf75, HMGB1, HNRNPU, PCBP1, RANBP2, RUBCNL, EMSY, VKORC1L1, SSBP2, RNF168, UBQLN1, FAM177B, SLC43A2, ARID5B, NUP98, RBM47, CASP4, PRKAG2, CD163, ETV6, BIN1, DST, CADM1, PTGES3, PID1, DOCK10, C5AR1, FRMD4A, GRAMD1B, CHD1, ANKRD13D, SOS1, ZNF277, MYO1E, MACROH2A1, GRID2, ARIH1, SERINC1, CEP162, SMC1A, KYNU, BRWD3, LUC7L3, CNOT2, EPB41L3, ATG16L2, WWP1, ATF7IP2, RPL32, ADAM9, APP, ARHGEF9, RBL1, CLIP2, NEK10, CYP20A1, ATP2A2, FLI1, RABEP2, SNX2, RLF, ADGRB3, CCDC18, CCDC91, SEC14L1, CTSS, PTPRG, ARL15, WAC, CNTRL, PPP4R1, CD58, HSDL2, ZNF367, ARHGAP21, PSIP1, CACNA1D, PBX3, LIMK2, CYTH1, PGK1, CERK, IWS1, SLC1A4, NDE1, SEM1, ATP2C1, B4GALT1, ELMOD3, RPS19, EFR3A, SMS, RTTN, PNRC1, ANKMY1, TNFSF13B, MCTP1, ATXN1, EHBP1, TRAF3, CEMIP2, MCMBP, TTC7B, SND1, PIGU, RPL29, CREM, TUBGCP3, NCAPG2, TPT1, AFF1, MSR1, RCOR1, RAB27A, SLC16A3, USP33, SDCBP, PGP, ABCA1, BTRC, CKAP5, ACSL4, ZNF519, ANAPC16, OLR1, CDC42SE2, CLASP1, ID2, FUS, CTSZ, PAPOLG, CDIN1, ATP1B3, RFWD3, ATG4C, OSBPL3, ATAD5, CEP112, RBBP7, MLXIPL, PPM1D, ARHGAP22, FRYL, TBC1D16, PARP14, HPGDS, ATOSA, CCT3, ARAP2, PLAGL1, MCL1, NOL4L, KDM4B, HDAC4, PPARD, MAPK1, CEP290, ESYT2, SLC18B1, PADI2, ACIN1, NAA50, LEMD3, CPVL, SH3PXD2B, DNAJC1, JAZF1, DLG1, DTNBP1, ZFP36L1, TENM4, ZNF780B, KLHL20, NCK2, CD163L1, BLM, PURA, NFIC, IPO11, SMCHD1, ZNF43, MS4A14, MBD4, FKBP5, PDS5B, YWHAB, FCGR2A, DDB2, SCLT1, MCU, FOXN2, PICALM, WWOX, PHLPP1, KLF12, PTPRJ, ERCC6L2, METTL8, RNF13, H2BC18, CACYBP, FGD2, KLF6, DNAAF9, HIF1A, DCUN1D1, KCNIP1, CHSY3, SYT1, DEK, NEK6, PDE4B, TDP1, DSCAM, GBE1, FLT1, CEP152, BCAS3, HPCAL1, ASAP1, ATF7IP, EMB, STK32B, HNRNPDL, STIP1, PDS5A, TMEM163, HSP90AB1, TMPO, SRGAP2C, ARHGAP15, FAM13A, ELOVL5, CDK19, GSTCD, DNAJA4, FAM111A, MCM3, RB1, NT5C2, RUNX1, RHEB, EPB41L2, PTK2B, REL, RPL37, NCOA2, GPCPD1, PELI2, TMEM243, C3, EIF5, ANKRD36, ARHGEF7, B3GNT5, XPO1, RNF144B, DLG2, PLCB2, PDCD4, CCNY, RALY, ATAD2, PLD1, RGS1, KLHL24, CEBPD, FUT8, MGAT4A, HSPE1-MOB4, VPS26A, SAP130, PTPN2, LHFPL2, FOS, CRK, NIPBL, MMS22L, ST6GAL1, XPO7, ADNP, PDK3, ACADM, CWF19L2, HK2, BASP1, P3H2, TRA2A, ALCAM, GMPS, S100Z, FTH1, GEN1, TRIM13, TUBB, PNISR, FRMD4B, SMARCA1, EIF4G2, MERTK, ALMS1, GALNT2, NOTCH2, SWAP70, CENPE, PREX1, STXBP3, RPL28, MELK, HDAC9, ANKUB1, ADCY7, EIF2S3, DCAF6, RPL13, MYO1F, HECTD2, THRB, IPO9, GNG7, SLC7A5, MBNL2, SNX24, P4HA1, PLAUR, TRA2B, PHTF1, TMIGD3, RNF130, ABCC4, ARHGAP12, LPXN, MGMT, ELAVL4, SERINC5, GCC2, FMNL1, EZH2, EIF1, DNMT1, DISC1, GRB2, FCHO2, HACD3, CIP2A, BICD1, EFCAB13, UBXN2B, HMGXB4, SLC9D1, UBB, FKBP4, ADAP2, RPS24, CCAR1, PTBP3, SYNDIG1, GLS, PHACTR4, RYK, ATG7, CIT, PACS1, LIMS1, PRKACB, CHST11, NASP, IL1RAP, CARD11, DUT, ZC3H12C, CASP8AP2, QTMAN, TPCN1, PEAK1, UTRN, WDHD1, BMPR1A, MRC1, SON, MAN1A1, NAB1, OFD1, PLEK, RALGAPA2, WSB1, SPARCL1, HERC3, TXNIP, SESN1, BAZ1B, USP37, ACBD6, KBTBD12, YWHAG, PGCKA1, SLC11A1, ACSL1, RPLP2, ITGA9, BAZ2A, CEP78, LAP3, MVB12B, SH3PXD2A, TRIM36, MLKL, G2E3, RESF1, LIN52, ANKRD44, HSPD1, TRAPPC9, PCSK5, AKAP9, FLOT2, OXR1, LINC02798, GINS1, ABHD3, QSER1, SNRNP70, KCNQ3, MSRA, OSBPL8, PPM1G, LMNB1, RAD18, RPS27A, ROCK2, DOCK8, PDK1, CCNH, DNAJC9, PDE8A, DOP1B, TRIP11, RPA1, LRIG1, SNX3, RPL34, PIK3CG, GLIS3, RPL30, THRAP3, MIS18BP1, PILRA, HSPA8, SQSTM1, CDK12, NACA, SMYD3, KPNB1, CMSS1, SUGP2, RBFOX1, PTMA, YBX1, OGFRL1, GLDN, MBOAT7, OTULIN, THEMIS2, ZNF124, FANCD2, PRMT3, ITPK1, TFDP2, TCP1, RAB31, CANX, USPL1, GOLIM4, DUSP16, KIAA0586, ATRX, GLUL, LIMD1, NLGN4Y, ELP4, ARID1B, MGAT1, RALGPS2, TMEM65, RB1CC1, DENND3, UBE2D3, STARD13, SRSF10, TSC22D2, ELL2, ATG10, CD83, HNRNPF, USP22, ABHD12, RNF169, MICOS10, STXBP5, USP53, CBFB, DERA, PIEZO1, SUGT1, HAT1, BOD1L1, HSPA1A, HLA-DPA1, NR3C1, HNRNPD, TUBA1B, CTNNB1, KLHL6, MKNK2, POLD3, SREK1, GPX1, RASA2, STX7, PRELID2, RBM33, UBP1, BNIP3L, SLC25A37, SF3B1, HSPA4, ENO1, SHOC1, UST, RAP2A, UBC, ASPH, IL15, IDH1, DPYD, ARHGAP26, ZMAT1, MSN, SNCA, ETS2, TNFRSF1B, PARVG, AGPAT5, ATR, ANP32B, BPTF, CTSB, MAP4K3, PCF11, PER1, SMURF1, MAGI3, MAPK8, PLXNC1, ZNRF2, DNAJC13, CLK1, LINGO1, FMN1, CIRBP, PHF6, WDFY2, GARNL3, UBAP2, JDP2, MECP2, FARP1, IRF8, TPRG1, GPR137C, RAD51B, DUSP10, ARL6IP6, GPHN, MXD4, PGS1, WDR7, RNF216, MAML3, AGAP1, IQGAP2, MB21D2, YEATS2, IQGAP1, CPEB4, CELF2, OPA1, CREB1, SIN3A, EIF2AK2, SCIN, MPHOSPH8, SH3RF3, MAP3K8, GAPDH, SAMSN1, ANKRD26, RBM17, TAF1B, SPAG9, TPR, DDX3X, SLC2A5, RBBP4, CENPK, PIK3IP1, TMEM131, MIB1, FOXN3, TFRC, JARID2, SP3, PWWP3A, HIBCH, RANBP9, SRRM2, PDGFC, TTLL5, RBBP6, KIF15, CERT1, ARID4A, SPCS3, SESN3, CYRIA, USP36, ANKRD36C, RBPJ, SPIDR, KIF11, ZC3HAV1, MS4A6A, NUCKS1, NCAPD3, TRIM4, CCND3

Column: 401_2024_2727_MOESM15_ESM.xlsx-S10-Unnamed_24
Genes (840): SRRM1, PRKD1, PADI2, DNAJB14, MARCHF1, PLEKHA1, RGCC, ADCY9, MACROD2, MVB12B, ZSWIM6, DYNC1H1, ENPP4, TM9SF3, ROBO1, STMN4, PEX5L, CDH19, MAU2, GPR37, GCC2, CCAR1, MECP2, JMJD1C, TSPAN5, SGIP1, APBB1, GRID1, G3BP1, NAA25, DAZAP1, ZFC3H1, NAV2, RPS27, SLC25A46, DDR1, MAP7D1, EID1, SLC6A8, HHIP, RPS6KA2, CALD1, GPR137C, CNTNAP4, ERMN, MAP1A, SREBF1, TIAL1, DNM1L, ATP8A1, PRP4K, GRIK2, SH3GLB1, PXK, DSEL, PRPF40A, SRGAP3, HS3ST5, FRY, SEPTIN7, AGTPBP1, ZC3H14, RPLP1, TNIK, ITGA2, SECISBP2L, TMEM151A, MAGI1, USP14, CTNNA2, PPP3CA, SKP1, RBM5, RPL37, HEPACAM, PHLDB1, PCSK7, MAG, EIF1, TRPM6, GRIA2, KAT2B, SEMA3C, MAP4K3, TMEM181, ELOVL1, WSB1, PNPT1, SLC26A3, HNRNPDL, ATRX, CCDC91, PWWP3A, SLC25A13, LRP4, RPSA, EVI2A, LNPEP, CSMD3, CYRIB, ITPR2, RBM39, PTPRE, NEMF, CANX, MYO9B, VSTM2B, EPM2AIP1, KCNK10, IRF2BP2, LUC7L3, GATM, B2M, NAV3, CLSTN1, FGD4, PRR18, CCNI, RAC1, ICE2, SEC62, KCNIP4, FUT8, LARP1, SARAF, HAPLN2, DYNC1LI2, SLC4A8, PREPL, DDX6, EPB41L2, CLIP2, YWHAB, ADAMTS18, COL19A1, BIN1, UBE2G2, PTMA, PAXBP1, PLEKHG1, SOX8, KANK1, SF3B1, FEZ1, ARGLU1, DDHD1, IGSF8, PPP2R2A, SON, SH3PXD2A, HNRNPH1, BNIP3L, LPP, SPARCL1, SACS, ZDHHC9, APCDD1, KIF21A, TF, SECISBP2, PPP1R12B, SYNJ2, PTGES3, CIRBP, MINDY2, ARHGEF2, TMEM106B, CNTNAP2, TTC3, CCDC88A, XPO6, NASP, SERINC3, WDPCP, NKAIN2, LGR5, SFSWAP, MDM2, DTNA, SRCIN1, DPP10, FAM171A1, PNN, PCSK6, CSMD2, SHC4, HDAC9, NSL1, KATNBL1, IKZF2, FXR1, NDUFA10, OMG, PURA, JAKMIP2, HP1BP3, VEZF1, HNRNPA2B1, FRMD5, ANKRD11, ELAPOR2, PUS7L, OTUD7A, PLA2G4C, KIAA0930, C11orf58, FAR1, TMEM132B, EEPD1, ZMAT1, ATP6V0B, ZNF708, SLCO1A2, RPL18, SLC6A15, ARID5B, AGPAT4, TPPP, WDR11, MCAM, EIF5, PLEKHH2, HNRNPU, DST, HNRNPH3, CAMK2N1, LMBRD1, RAP1GDS1, ACSL1, ARHGAP22, LENG8, MTUS1, STMN1, SRSF7, FRMD4A, ACTB, OGA, GPBP1, PPM1B, AMD1, FADS1, EVI5L, VPS13C, TGOLN2, PCMTD2, FAM124A, MACF1, GAPDH, DAPK2, LPAR1, VWA1, HYDIN, CBR1, PTN, MOG, ATM, NUMA1, HSPH1, SLC22A17, DPP6, C1GALT1, AKAP9, ST3GAL5, SLC31A2, ERBB3, RHOU, AKAP11, KIF5C, RASGRF1, ST3GAL6, MAT2A, TMEM63A, TMEM117, EIF5B, SELENOW, SLF2, SFMBT2, FBXO32, MAML2, EML1, NIPAL3, ADGRL3, ANKRD36C, LRRC7, SFPQ, PLPP2, GPHN, OGT, RTN4, GLTP, FNIP2, CNTN2, HSP90AA1, ZDHHC14, TTYH1, TTYH2, TMEM235, CFL2, PTP4A2, PHYHIPL, LRP1B, UACA, BOK, BOD1L1, MID1IP1, HSPA1A, SH3GL3, ZNF652, SEPTIN8, PDE4D, RNMT, SLC12A2, RCAN2, ERBIN, SVIP, TUT4, ZFPM2, KCNJ10, SMG1, MGRN1, HNRNPK, DHX36, ASXL3, MGAT5, TMEM123, SOBP, SPATA6, ABHD2, MYO9A, FUS, CLK1, ATP9B, NAALADL2, NEDD4L, LAMA2, CD9, PSD3, SERF2, CLCN3, NT5DC1, DNAJC7, NUCKS1, CLU, IMMP2L, CA2, DPYD, PPIG, SLC38A2, PPP1R14A, NRXN3, TMPRSS5, GRIA3, TPT1, CSRNP3, ZNF207, KIF5B, GOLGA4, ACTG1, MSRA, TUBA1A, MEIS1, DNAJB6, SYNE1, TNKS2, PAQR8, RAB30, CTNNB1, TCF12, SLC38A1, GRIA4, YWHAE, SELENOP, RSRP1, SPECC1, LDB3, DPH6, MAPRE2, PRRG1, PTGDS, ITPRID2, ACAP3, HTRA1, SYT1, CD81, SRRM2, SLC5A11, FBXL7, TMEFF2, ZNF292, PDZD2, NLGN4X, PHACTR1, TIA1, SMURF1, TAX1BP1, CERS4, RNF213, PLXDC2, MT3, NPEPPS, ADGRB3, FTH1, NFASC, GRID2, APOD, TBCB, KLC1, GREM1, PLEKHH1, RHOB, N4BP2L2, ARIH2, DICER1, GREB1L, PRR5L, RPL11, RTKN, TTC14, TAF1D, HNRNPA3, SKIC3, PDE4DIP, SUGP2, KCNAB1, ZNF397, SNAP25, FNBP4, OSBPL1A, ANKRD12, DTNB, HNRNPL, CADM4, PCBP4, NAALAD2, CTNNA3, SAMD12, ZBTB7A, CEP350, FNIP1, ZNF24, UBN2, KIF3A, PLD3, FHIT, WASF2, PIEZO2, PTPRK, SNX29, CCNY, ZNF608, MAML3, ATXN1, IQCJ-SCHIP1, IFT80, CALM1, BDP1, SEMA6D, PAAF1, CRYBG3, PLP1, YIPF4, SETX, OCIAD1, CTNND2, ZNF326, ZC3H13, SIRT2, BCL2, IVNS1ABP, CDC42, YWHAG, GPM6B, MAN2A1, C21orf91, PLXNB1, TRMT13, MAL, SSR1, RALGDS, LRRTM3, ANAPC5, OLIG1, MBP, NEK7, SRSF11, ZBTB37, PRR14L, HACD2, CNP, SLC22A23, DMD, GRIK4, ZBTB38, IGF1R, COL4A5, NFIB, ELOVL7, GALNT13, SLC25A48, ACTN2, EZH1, KLK6, KAZN, VAMP2, TMBIM6, STAG2, TRIP11, MYRF, ZDHHC20, HEPN1, UBE2E2, SGCD, FAIM2, NCAM2, ENO4, QDPR, PLCL2, RASGEF1B, RYR2, GNAS, MPHOSPH8, KCNJ2, TANC1, RFFL, TTLL5, MYSM1, PTPRJ, ESRRG, NLGN1, ABI2, HOOK3, CHORDC1, MYO1E, PCDH9, MAGI2, NTRK2, USP22, KNOP1, PARD3B, RBBP6, RAPGEF5, ZRANB2, SCD, PLD5, CCNL2, ZKSCAN1, ARL8A, ATP1A1, FIGN, CARNS1, POLR2J3, TTL, ATP2B1, VRK2, MDM4, LUC7L, PSAP, SPRED1, TESK2, CCDC82, SPAG9, EIF4A2, RBM25, MCF2L2, LUZP2, MAP4K5, TBL1X, SLC39A11, TXNIP, RNASE1, C6orf89, ADARB2, SEPTIN4, CSMD1, PACS2, NCBP3, RAB40B, WBP2, PIK3R1, CNDP1, UGT8, PCDH17, RPL37A, IQCK, CLDND1, SH3TC2, PON2, UBB, REEP3, ARPP21, LRRTM4, CFL1, SNRNP70, YPEL3, FUT9, ITGAV, SORCS2, ELAVL3, SYT11, SCARB2, BAZ1B, CALN1, LSAMP, HIVEP3, PRNP, LRRC63, BAALC, TRA2B, RNF217, ZNF780B, LAMP2, RNPC3, BTBD8, GIT1, GLUL, LHPP, DSCAML1, ST18, TIMP2, CSNK2A1, VGLL4, ENDOD1, KDM5A, LGI3, RUFY2, SREK1, DDX17, SLC35E3, MYO1D, DNAJB2, LHFPL3, ERBB4, RAB21, SORL1, SPP1, UBE3A, TSC22D4, PLPPR1, PLEKHB1, FBXO7, UBC, GATAD1, ITPKB, PLLP, KMT2A, SH3GLB2, JUND, TLN2, PPP2R2C, TUBA1B, GNAI2, CDH8, DTWD1, SMOC1, H3-3B, NKTR, JAKMIP3, GPRC5B, KLHL24, ITGB8, GOLGB1, FTL, MTCH1, NDRG1, CKB, CCNL1, PDK4, INO80D, MAN2A2, EMC10, CTSD, PPP1R9A, SLIT2, PRPF38B, DPYSL2, DCC, SF1, PAK5, SGCZ, TOMM20, RPL28, RBFOX1, AMER2, NTM, ZNF83, PPP2R2B, SGK1, ZFYVE16, STX16, TANC2, SRSF5, NKX6-2, DYNLL1, PHF20L1, CCDC66, RBPJ, LRRC1, RNF220, CALM2, CORO2B, DOCK10, FSCN1, PLCL1, CNTN3, HSP90B1, TPR, MAP1B, KCTD8, TSC1, RYBP, NDRG2, GOLGA7, RPAP2, RPL13, LRP2, PDE4B, TJAP1, BCAS3, PNISR, B3GAT1, ZFP14, CDK12, AASS, MOBP, AFMID, LINGO1, S100B, KIF19, PRRC2C, MAPK8IP1, SPEN, APLP1, GCA, EEF2, PKP4, CRYAB, STARD13, PCDH7, CDK18, MDGA2, RRBP1, CREBRF, CADM2, GDI1, DIP2A, ZNF281, SLC48A1, ARL8B, TOB2, KTN1, DPYSL5, SMAD5, WASHC4, SUN2, LARS1, KIDINS220, LAMP1, TBC1D12, RANBP2, CERCAM, COPA, EEF1A1, RPL10, SOX2, CD46, UPF3A, TNS1, FBXO9, UNC5C, MARCKSL1, NEGR1, PARD3, SNX27, LMTK1, PABPN1, GSN, MAP3K2, MDN1, TYRO3, PPA1, PDE1A, SERINC1, DDX24, ZNF451, RPS8, RTN3, SLC13A3, HERC1, ITM2B, DOCK3, GRIN2A, HYCC1, ABCA2, CSRP1, ATP1B1, CLDN11, DLC1, HSP90AB1, U2SURP, CCP110, RNH1, REPS2, JAZF1, CNTN1, PLEKHA5, TTLL11, AUTS2, BPTF, HSPA2, PEBP1, RPS28, KCNMB4, LRP6, MRPS5, ARHGEF12, RASGRF2, IPO13, FCHSD2, SVEP1, WWP1, PMP22, ABTB2, OPALIN, PTPRM, TUBB4A, DDX46, MTDH, TMSB4X, LDLRAD3, SIK3, RIF1, ST6GALNAC3, DDX5, GLDN, KIF1A, ANKRD18A, CEP290, ATP6V0A1, BACE1, CCNH
